Source: Rummagene, which extracts columns of genes from supplementary tables. Genes are given as human symbols even where the study used another organism, and not in the table's order.

Genes (77): PRKRA, GNRH2, OR6K2, KLHL11, KIFC2, ARID1A, BBS7, NLRP3, RNF214, TPO, KCNJ12, PROSER1, S100PBP, VDR, TRIM31, MYH7, ATP8B2, SRCAP, IP6K2, TCF25, SLC9A6, ASCC3, CDH2, LILRA2, PHF20, DDC, NCK1, ZFYVE16, COL19A1, SDSL, WWTR1, PRRX1, RIPOR3, ABCD3, LAMP2, PBX1, TSPAN11, ATP1B4, CYLC2, RBL2, FSTL5, PNMA5, ASTE1, AKAP1, LUC7L, CCDC33, ADAM22, MARCO, ZNF572, TRMT13, REPS2, MIS18BP1, SRP72, FBN1, ACSM2B, EXPH5, POLQ, AFG2A, PIK3CA, DGKH, KPRP, CCDC142, ADGRE3, MCM7, HEPACAM, C1QTNF1, TMEM202, ADCY5, STYK1, BAIAP2L2, CDC27, LRIG1, KRAS, XIRP2, TSG101, SPOP, BRAF
Column: v1.xml-Table_1-Gene

Paper: PMC3503448
